Paper: PMC10651934
Source: Rummagene, which extracts columns of genes from supplementary tables. Genes are given as human symbols even where the study used another organism, and not in the table's order.

Column: 41419_2023_6262_MOESM3_ESM.xlsx-Feuil1-T_Gene_names
Caption: 1-way ANOVA analysis (FDR 1% and s0 = 1) between the four conditions (Table **S1**)  Supplementary Table S1
Genes (1865): TCAF1, ERG28, MORF4L2, GGH, POF1B, DNAJB4, MAD2L1, PAPSS2, DHCR24, L2HGDH, AKT2, ACOX1, RBMX, SPAG5, CIRSR, GUF1, TNS2, MYO10, CAPN15, SMIM8, UHRF2, GPCPD1, RCN3, PLAU, SPTY2D1, NGDN, CKMT1A, SEC24D, FOXP1, MGLL, B2M, TAGLN3, THAP11, TXNIP, APBA3, ERCC6L, COG5, SUPT6H, RELL1, LSM3, GRSF1, TOR3A, COG4, TRIM44, GATB, TNC, GLG1, SLCO4A1, C2CD2L, S100A14, THTPA, QRSL1, MMP1, CPEB4, ACAD9, PLOD1, ZNHIT6, CDK1, SCD, RNF14, MRPS5, MAP1A, PPOX, MRPS18A, SOD2, C1orf52, GLT8D2, CCN1, NDUFB7, CPNE7, E2F4, OPTN, RBM3, ALDH6A1, CARS2, NMRAL1, NOCT, NDUFAF4, TMCC3, POLR2L, NDUFS5, PGGHG, SPTLC2, UBE2S, PMPCA, FASTKD2, EHMT2, GALNS, ATAD2, MFGE8, GPT2, TNFRSF10A, CTH, MRPL11, TRMT5, CXorf38, AFTPH, TGM3, CNOT6, SUCO, TPX2, PPT1, GLTP, TYMS, IFT56, PLXNA2, ERH, ORC1, SLC1A4, CISD1, NDUFAF3, JUNB, GFPT1, MRPL41, C19orf53, PPTC7, ASS1, CHAF1A, PITRM1, RBM5, LAMTOR5, FOXO3, ATPAF1, MOCS3, ANKRD27, ACAD8, MRPS24, IMP3, ANK2, PDZD11, PPL, IRF2BP2, GOPC, NUDT6, ABLIM3, MRPL28, AREG, TGFBR1, SECTM1, GAA, HMGN4, DSG1, GOLPH3, TFAM, DPAGT1, SAMD1, NOPCHAP1, PXK, DHX30, CKS1B, PHYH, KYAT1, RND3, PDCD2, HSCB, MOCOS, F3, CBX1, B4GAT1, H1-3, SRA1, TPBG, ZFR, PDIA4, DNAJB9, NDUFV3, GDAP2, OSBP, SLC25A16, MRPL55, CDR2, BOLA2, SEC61B, CCDC86, FCHSD1, MRPL4, EARS2, NDUFB6, CDK5RAP1, CBR4, LXN, PPIB, IHO1, DUSP1, UTP25, KYNU, SIPA1L1, PUS7, STYX, UHRF1, KPLCE, ECI1, NAGPA, TOMM22, PDGFRB, HELZ2, FSD1, MTMR14, MRPS17, NOSIP, CRABP2, GSTK1, MFN1, FHOD3, ATP6V0A1, INPP4B, HERC2, MRPL15, MRPL13, MCRIP1, MAN2A1, PHLDB2, ATG101, CARHSP1, MRPL53, RELB, PLEK2, EPB41L1, SCARB1, TSFM, HADHA, ELF1, PTCD1, DUSP4, SLC6A6, GATAD2A, SAA1, SIL1, BAIAP2L1, PTER, C1GALT1, UQCRH, NFYC, CD276, NDUFB4, AARS1, MLEC, BOD1, ATXN3, PRKAB2, ARL2BP, RAB12, RPUSD3, LAMC2, NSUN4, MAGED2, MRPS23, SAR1A, TMLHE, CNTNAP1, CD82, CD274, GCDH, MTFMT, OVCA2, SEC23A, PC, PROS1, ZER1, HNRNPA3, KCTD14, PEX11B, GAS6, VWA8, KRTCAP2, UTP18, NCAPG2, CCNY, CERT1, DNAJC10, MRPS31, KCNN4, EPB41, SUGCT, POLDIP2, UBE2O, SYNE3, RUNX2, PARN, GCSH, TPST1, BCL9L, DTX3L, INPP5K, SCO2, SERPINA1, GPAM, PPFIBP1, PSEN1, LZTFL1, VAMP2, MTHFR, MRPS35, SEC23B, LMBRD2, TSLIG3C, GLA, CARS1, GOLGA5, FRG1, IVD, NDUFA6, TGM1, GCLC, ACOT13, FAM167A, SYAP1, PABPN1, CASP14, TMEM214, SH3RF3, RFTN1, LIG4, ACAD10, SEC61A1, SVIL, S1PR3, NIT2, GPX8, RAB27A, TFB2M, P4HB, NEU3, USP11, DGUOK, FUT8, PLEKHG2, CTSZ, ACADM, HNRNPDL, FLOT2, ZDHHC13, ZC3H14, ANAPC16, RAB2B, LOX, FAM8A1, UTP14A, TNS4, GPC1, RRP12, NUCKS1, DHPS, LONP1, SLC35F2, DMBT1, TCF25, NAV1, TPD52L1, MRPL46, SKA3, ELOVL1, APP, KCNJ15, PTGFRN, PKP3, NAT9, AMOTL2, CDC42EP2, GLRX2, CDC26, XYLB, C12orf57, NIPSNAP1, MAN1B1, NEDD8, FSTL1, EFR3A, TRIT1, NDUFS1, REXO4, UQCRQ, CCDC59, STX5, PRMT3, KIF4A, MT-CYB, CSTA, RARS2, OS9, NCCRP1, CALD1, MRC2, HSPA13, ZDHHC5, PTPN14, PDPR, RHBDD2, GLRX5, PYM1, BCKDHB, BUB1B, SERPINE2, MRPS16, GABARAPL2, WDR35, GGCX, EXTL2, UPP1, ATXN7L3B, TMEM38B, FXN, ABCC3, LAMTOR1, MRM3, DLG5, COX4I1, LGALS1, MT-CO2, CEP44, LMBRD1, APOB, KLC4, CD109, GSTZ1, NDUFB3, CCNB1, CHPF2, SYVN1, SERPINB3, TIMP2, ANXA4, SYNJ2, CCDC90B, TMEM164, OBSCN, TAF3, FARS2, MRPL20, INPP4A, FDX1, CD63, SRGAP1, TTC7A, NOA1, MME, RAB22A, ABCA6, TGFBI, DCAF13, UAP1, FECH, ITGB4, MKI67, MIEN1, GBP1, SLC25A20, ARRB1, TARS3, DAP3, NOP9, TAGLN, CCDC8, TMEM120A, DNAJC3, NF2, CLPTM1, TUT4, IL6ST, GHDC, NDUFA13, CASP2, ACSF2, FAM111B, SAFB2, KPNA2, LPP, CDK6, GINS3, ITGA3, RNASE7, TSC22D3, FAM3C, PLD3, BGN, CDC40, ERGIC2, LAMP1, GOLGA2, COL6A1, TRIM27, CHAF1B, TRAM1, SPC24, SUZ12, SIKE1, GPR180, JUN, WIPI1, KLF4, GPRC5C, KNSTRN, UBE2J2, SNX24, FDPS, TXNDC15, AUH, TMEM161A, MAFF, SUGP2, NOP56, PARP2, RING1, AOX1, GBF1, COQ6, P3H3, ZC3H11A, JAK1, COG7, TIMM17A, IBA57, WDR89, CPS1, NUP88, NDUFB11, GPS2, COLGALT1, TMED5, SP110, TBC1D2B, SKA1, FYTTD1, JMY, SPATA20, ATP6V0A2, ZCCHC9, SLC7A1, NCAPH2, ZEB2, ETFB, SMTN, FAR1, SCYL1, SLC30A6, ARFGAP3, TM4SF1, DSG2, METTL17, PTGR3, SLC3A2, PEX19, RBMX2, FADS1, DYNC2I2, TPM2, UBXN4, PTGR2, GOSR1, ATP2C1, LARP6, PHGDH, XXYLT1, ZNF326, COL4A2, ERLEC1, MAN1A2, SDC4, GOLM1, PPP1R9B, METAP1D, SUPV3L1, ZBED4, MYO9A, TSPYL1, AXL, FKBP14, OXNAD1, PLK1, PIEZO1, GLS, SSH1, CREBBP, GLCE, COL7A1, NAGK, TFAP4, WDHD1, B3GAT3, ADD3, CDH13, MRPL42, MRPL49, MTPN, APOL2, TUSC3, LYPLAL1, KIF23, MTIF2, CYP1B1, EPDR1, JMJD6, ERCC5, MGAT2, TUT1, PTK7, OBSL1, URGCP, TMEM263, GDPD3, RRP9, DHX32, SKA2, ABHD11, YARS1, CD74, GRB2, DNAJB2, COL18A1, MTG1, BLOC1S2, DNAJB11, PHLDA1, CADM3, IRS1, GPX1, EPM2AIP1, HSD17B10, CDC42EP1, MBD2, RBCK1, HBA1, GTPBP10, CWC27, ALG11, SYNJ1, PREB, DPH2, PRDX4, SF3B5, COX7A2, ANTXR1, ALOX15B, ECM1, TOM1, NAGA, FTL, FASTKD4, AKAP9, SLIRP, SARS2, MIPEP, RRM2, ZNF629, SQLE, MVK, CMC1, FLOT1, TPM1, GRPEL2, GTPBP6, CDSN, DMXL2, NDUFB8, DHX40, MRPL18, C1GALT1C1, CFAP410, HMGN2, ELOVL5, MRPL19, DHRS1, SERPINA3, PALLD, HNRNPH3, ATP6V1F, SORBS2, LPCAT1, CCNT1, FASTKD1, FKBP7, VIM, PELP1, IER3IP1, RBKS, GNA14, COX6B1, FBL, ATRN, STX3, TXNDC12, NUCB2, C10orf88, PYROXD1, HAX1, NUP35, FRA10AC1, MRPL9, USP13, KCTD9, MRPS9, ATOX1, MRPS27, PJA2, MPC2, ABCA1, ACADVL, IRS2, MRPS21, NDFIP1, UQCC1, NSMCE2, DECR1, SOD1, ELP3, EEF2K, NAGLU, TARS2, TBC1D23, LRP10, TMSB10, ECSIT, DYM, SPTLC3, CC2D1B, ACOT9, TPM3, TCTN3, FASTKD3, CDC42EP3, SPOUT1, PNPT1, MGAT4B, SAMSN1, LRRC42, TLE5, SUSD6, COQ8A, BSDC1, TP53I3, SCPEP1, CETN2, POLR2B, MMP14, GOLGA3, EXT1, NDUFA12, NDUFA5, GOLM2, MTA1, WDR45B, HSDL2, APOBEC3G, C6orf120, AKAP12, MRPL54, LIPE, XIAP, POLA2, MTPAP, KLF16, BAZ1A, MRPL35, CLCN6, AFG1L, HMGA1, DGKB, MINDY2, ATP5MK, SLC26A2, MRPL47, TMSB4X, ALDH3B1, HSD17B2, RAB38, RCL1, ADAM9, CAMLG, WARS1, TRIM56, MDP1, NEXN, SLC7A11, PRNP, HSD17B8, PHLDA2, SELENOK, EIF4E2, RAB5IF, RAB18, WDR75, UNC93B1, MBD3, ALDH1B1, SEC31A, TGM2, EFCAB14, RAB43, NACC1, MAML2, SMCR8, COQ9, ARL6IP6, TAF15, MRPS7, RIN1, ABCB8, NFU1, SRGN, MRPL57, FAM177A1, GTPBP2, CAMK2G, CUL7, SH3BGRL3, KIF15, ALKBH5, MCFD2, MRPS25, DPH7, SUMF1, UBE2C, MGST2, LTN1, MPV17L2, COPZ1, EXD2, RHOB, ICAM1, TPCN1, MT-ATP6, SERPINB12, TRMT13, NPC1, CTSD, RSRC2, DDR2, CRIPT, ACTG1, HIBADH, RNF167, GLUL, RAB33B, NDUFS6, PID1, NOP58, ZNF281, TRIM26, TUBE1, HDHD5, TGFBR2, HDGFL2, NT5E, SEC16A, TOP2A, SPAG1, FXR2, CLUH, PDHX, SDHB, MELK, MRM1, TMEM126B, RAB27B, IDH1, NME6, NCBP3, GJA1, POLE, SSBP1, TMX2, ECE1, PRKAR1B, MED31, TRIM38, MFSD6, PCBP2, ANKH, PSEN2, ATP5IF1, H1-5, ITGA10, MRPS12, PRKAG2, HM13, TEX10, CCNDBP1, PHLDB1, BCL7C, UBE2B, RNF181, SLC38A1, AK4, ACADSB, ZCCHC17, GLYR1, PLCD3, NDUFS8, SLC35B2, FAHD2B, SEMA7A, ALDH1L1, RAB11A, STAT2, P4HA1, SRC, SERPINB5, CRELD1, GDAP1, CTSL, DES, SLC7A5, CD68, GMPPA, ME2, YAP1, TNRC6A, NUDT19, MGAT1, SGSH, IPO8, NDC80, WWTR1, GCAT, CIB1, STK38L, VPS13D, APOBEC3C, RFX5, DERL1, DDX56, ARFIP2, SPARC, SUN1, NR2C2AP, CBS, CYP51A1, BCAR3, RAB2A, FTSJ1, ZNF185, ERAP2, KEAP1, ACAT1, POLR1A, DNASE2, EMG1, ITGA2, BORCS5, MTERF4, NSDHL, GSDMA, ISG20, TFRC, RUSF1, HMGCS1, RTF2, SLC17A5, SH2B1, SNUPN, OCIAD1, NDUFA2, SUMO3, KCTD10, HDHD3, SLC9A1, SNX17, GADD45GIP1, RBFA, MOGS, USP32, IGFBP4, NDEL1, PIKFYVE, MRPS28, TRAPPC1, NDUFB5, MRFAP1, MRPS22, FHIP1B, COPB2, ERGIC3, RBM28, ACAA2, DNAJB1, TNFAIP3, TACO1, CALML5, TEFM, MRPL39, SUMF2, PCK2, CBX6, TAF7, SENP3, OSBPL2, BDH1, GPATCH4, PXDN, PTX3, LGALS3BP, MRPS30, GOLIM4, SLC15A4, POLR2A, IFNGR1, VHL, WDTC1, BORCS7, SUCLG2, TPM4, NDUFB10, ZDHHC3, ABHD5, LRPAP1, TMEM39A, PRIM2, SLC7A2, ATG13, COX16, MT-CO3, MRPL32, STC1, FPR1, YAF2, EPN3, ERAP1, ETFA, ZKSCAN1, COL5A2, CHST14, AP4B1, YIPF5, REEP4, MRPL50, USP3, EDEM3, APOE, FBLIM1, SMYD4, PFKFB2, PRPF38B, ARHGEF12, MRPL3, RHOC, EBP, TMED2, COG2, CKAP4, MFSD8, TMEM259, TM9SF1, PIP4P1, NDFIP2, BCAT1, NDUFS7, FN1, NNMT, UQCRB, HSP90B1, GNG12, UBE2G2, IFI30, LGALS7, FAM76B, DDX47, DCN, NLRP1, NDUFV1, MRPL1, DHCR7, LDLR, DYNC1LI2, THNSL1, ABL1, PDF, RASAL2, ZFP36L1, BET1, LYSMD2, GIPC1, MRPL37, PTPN13, TBX3, RFC1, MTG2, CDC27, ADGRG1, PDCD2L, ZNF638, SOS1, EDC3, KIF20A, PHF21A, WDR62, IDH2, RPL22L1, MEN1, SFT2D2, TMED10, HNRNPL, ASAP1, PDK1, NFXL1, S100A8, LRP8, RPL36A, PALM2AKAP2, COA7, ACSF3, RIF1, FTH1, VARS2, GINS4, TUFM, SQSTM1, AAMP, DNAJC25, MRPS34, SIAE, CFAP97, MRPL30, CHTOP, GLB1, RNF126, NHERF1, MT-ND1, FHL2, ARSA, SLC31A1, NDRG1, LRP1, SSRP1, FZD6, ITPRIPL2, TRMT2A, PTPN9, NUCB1, DYNC2H1, NHSL3, SIRT5, ERICH1, ITGAV, HIP1R, MGA, OSBPL6, HK2, PDCD4, POLR1F, AHR, MYL6B, SLC7A6, DMAC1, LIMA1, SASH1, MCCC1, P3H1, RNMT, NEURL4, GFM2, FANCI, BCAM, SLC4A7, DIAPH3, PRORP, STARD3NL, SPRYD4, IQGAP3, PTGS1, DGLUCY, CTBS, DDX28, SLC6A15, PYCR2, AMOTL1, MRPS11, MRPL24, CCDC186, NIBAN1, SHROOM1, TMED3, PGM3, MYL9, IGFBP7, ATP6V0C, FBXO4, DLAT, MACO1, MT-ND4, SLC35A4, S100A6, RAF1, OSBPL1A, KHNYN, KLHL42, GOLGA4, IFT172, LDLRAP1, PCCA, MALSU1, NDUFS4, TMED7, BRPF1, WDR19, MMUT, TMEM33, REPS2, SBSN, NHP2, TMEM97, NXT1, RSF1, AKAP11, MSRB2, STARD5, GPSM1, CIAO3, NECTIN2, MTERF3, YARS2, MRPL23, S100A11, IFT122, METTL15, SBF2, PI4K2A, NDUFS2, MACROH2A1, HNRNPD, MRPL38, GGT5, LRCH3, RALY, ZSWIM8, COX6C, COX5B, RNF5, C3, DHFR, CA2, TNFRSF10B, NDUFA11, SLTM, HSD17B7, ALKBH2, HMMR, GDF15, SLC9D1, UBE2J1, DGKZ, SEC62, KTI12, TDRKH, MECP2, ETS1, SNU13, LAMB2, CLEC11A, GSDME, ITGA6, SEC24A, SULT1E1, PGRMC2, CLPP, DUS2, GOLGB1, RBM4B, PLXNB2, SV2A, PCNX3, GFM1, CAPS, CIP2A, ME1, HNRNPH2, APLP2, CEP250, FDFT1, SRPRA, MRPL40, CMTR1, KDM5C, TRIP11, COQ5, CS, FOXRED1, COA3, SLC43A2, SPRY4, IMP4, POLR2C, DNAJC1, SERF2, CHD1, FBXL4, FRMD6, NT5DC2, IGFBP2, TBC1D8B, C8orf82, CD59, TKFC, HEMK2, CWC22, CDA, KHDC4, DPYD, SLC38A12, DYNLL1, RBM19, MRPL45, MRPL33, NDUFA9, SRSF3, LGMN, COG3, SIPA1, ASNS, RTN4IP1, UBL5, NUBPL, PRMT6, ALDH1L2, SCAMP2, CLK3, KIAA1191, TNFAIP2, TK1, ERBB2, DNAJC15, SPEN, DSC1, CDR2L, NFKBIB, PTPRF, CUX1, SPNS1, RAB3D, PTGS2, YIF1A, TCIRG1, CA12, MRPL10, CEBPB, P4HA2, CCDC9, SELENOS, GOSR2, CALCOCO1, PRR5L, WDR81, EBNA1BP2, METTL9, DNLZ, COIL, CYLD, DGKE, PEG10, XPOT, MVD, ALDOC, IARS2, DUT, ZNF511, ETFDH, TMED4, ARMCX3, GLT8D1, QPCTL, APOC3, MRPL44, MRPL27, SDF2L1, MRPS26, COQ8B, POLRMT, PLXNA1, H1-2, BUD23, PLPP6, IL1RAP, PMPCB, EHD3, PRC1, DDX49, OGFOD3, SH3BGRL, PPP1R11, SAR1B, AZGP1, MTCL1, NOC4L, SMARCA1, RPS6KA5, TEX2, GUSB, DPH6, ABCF2, TFB1M, USP40, OAT, LGALS8, PACSIN3, MCAT, HTRA1, MCC, FLRT3, BCAT2, PEX1, H1-4, CYB561D2, NLRX1, RPL38, POFUT2, EDNRA, QSER1, OCIAD2, NOC3L, MON2, B4GALT1, SDHD, SNAPIN, SEC22B, CALCOCO2, GOLT1B, AMZ2, POLG, TOPBP1, PPP1R13L, MRPL2, CDKN2A, NDUFA10, EXT2, UQCRC2, ZFPL1, ZNRD2, MRPL14, KRT18, DLG3, MED22, DXO, ERRFI1, PHF10, PDLIM7, MAK16, AFAP1, KIF2C, AASS, CHEK1, ITGB3, MTRR, CUL4B, PTCD3, NDUFA7, CRTC3, OXCT1, ARHGEF2, GNE, NBEAL1, STOM, TTC12, LRRC8A, MRPS2, TBL2, KIFC1, ADD1, ACP5, BET1L, TANC2, SERPINE1, SRPRB, TGOLN2, IGHMBP2, BICC1, DBT, BCL7B, NHLRC3, WWP2, FOXO1, SLC39A7, LAMA5, COQ3, ABCB7, NDUFV2, ACACA, PSD3, PNN, LRRC1, ATRX, NDUFS3, SLC35E1, PTRH1, CAMKK2, TRAF1, ERAL1, LSS, HADHB, ZNF598, DNAJB12, MLST8, PPAN, MPHOSPH10, ITGA4, MTO1, DCD, SPDL1, HTATIP2, MTHFD2, ADAM15, GTF2A2, STEAP3, NOP10, MARS2, MITD1, CENPH, MGST3, TMEM106B, TMF1, EIF4EBP1, AGRN, KLK8, TMED1, FUNDC1, PBK, SDHAF2, SH3BP4, AKTIP, KIF11, TOM1L2, SACK1D, NUB1, ITPKA, CSDE1, SLC25A17, LPIN1, MRPL12, ALKBH8, AIDA, MRPS33, SLC1A5, PAM16, PDCD11, SLC38A10, PEX5, ALG2, PYCR1, PCYT2, UBE2T, UQCRC1, LDB1, CORO1A, DNAJC30, ZNF512, SQOR, MRPL58, CNPY2, NTHL1, SHMT2, SPC25, PSAT1, MGME1, TBC1D8, ATPAF2, RPGR, AAMDC, HEATR5A, TMEM41B, DARS2, AGTRAP, MON1B, HELLS, SMAD3, COG6, RDH11, AGA, NDUFAF7, RACGAP1, MLF2, SLC30A5, SLC30A9, BBS2, PDE4DIP, RAB5A, NEK1, PHF14, PTEN, HMGA2, SLC38A2, B4GALT7, DNER, TMED9, POLR2D, KDM1B, NENF, FAM114A1, PDP2, SMARCAL1, NOL7, TOP2B, HNRNPU, HNRNPC, ISCA2, VGF, QSOX2, AP1G2, YIPF2, HMGN3, BRAT1, COPA, RSL24D1, ENDOG, ZNF771, RABIF, SEZ6L2, MANF, YEATS2, ACLY, NDUFA8, TDRP, FBXO38, KRT6B, NHSL1, FASN, DDIT4, PBXIP1, CMKLR1, COX5A, MIA3, LTBP1, PUS1, HSPG2, NPC2, EGFR, UBIAD1, DLGAP5, HMOX1, VPS72, PDHB, HEXA, ALS2, FLCN, MCCC2, METTL8, ZC3H12C, AK3, HMGCR, MRPS14, SUPT16H, DPH1, LYRM7, CALB2, MRPL48, UQCC2, LRPPRC, TIMM13, TMEM35B, UROS, TMT1B, LAMP2, MEF2A, UTP15, TRIM13, RNPS1, TRIM23, GALNT1, ACO2, TRMT61B, ARG1, TCEAL4, PRIM1, IFT88, UBXN8, TLR2, COX7A2L, HINT2, IGFBP6, GCC1, TST, RMI2, TIMP1, SEC23IP, TSR3, IDI1, BNIP3L, TWF2, F11R, ATP13A3, S100A7, CNPY3, PSPH, SDF4, HOXC4, USP28, ORMDL3, COPG1, MSMO1, DCAF1, BCKDHA, FDXR, AKAP17A, SEL1L, CALR, NOL6, ARL1, TMEM165, CST3, PCCB, TAGAP, SLC20A1, ITM2C, DCBLD2, MRPS15, TTF2, PML, RAC3, CYB561, LAMC1, MRPL17, AATF, MRPL21, COG8, MB21D2, APOL3, AJUBA, MED30, ACSL1, COL12A1, MARCKSL1, MRPL22, PCOLCE, MRPL16, BNIP3, MT-ND5, CPT2, DDB2, ZNF217, GATC, ARG2, DDX18, SDR39U1, PDXDC1, PGM2L1, CLMP, RILPL2, LARS2, MYLK, PTMS, ACAT2, GRAMD2B, NDUFAF1, YKT6, TTC3, DUSP23, IFT27, SPECC1L, RNF114, NAP1L1, ACSS2, MRPS6, TMEM67, CISD3, TBC1D24, TSC22D4, GPX4, TPP1, MRPL43, S100A9, MRPS10, C2CD2, MLPH, TGFB1I1, CUEDC2, NDUFB9, H1-10, KDELR3, NRP1, FGD4, PRRX1, RBPMS, JUND, SLC25A1, KIF14, RNF220, ARFGAP1, PREPL, PSME4, ANLN, NAP1L5, KIRREL1, ITGA5, MED13, ARF4, ENO2, KPRP, RAB6A, GLE1, THBD, UXS1, MTA3, DAB2, UTP6, VMA12, HERPUD1, GALNT2, FAM168A, GOLGA1, COXFA4, TRMT10C, SRCAP, HERC1, DLC1, TBC1D5, ATG9A, DYNLRB1, EEF2, CHMP2B, TMEM208, CLDND1, GPR107, DCXR, R3HCC1, SPRY2, VKORC1L1, EPHX2, TRIOBP, HSPA5, TRUB2, KLF13, WLS, COL6A2, LMCD1, TBPL1, PTS, MFF, MIMS2, DNMT1, SLC19A2, UTP20, PTPMT1, CHD4, CCDC50, PKLR, RPL7L1, CLPX, CTSB, MRPS18B, PITPNM1, RABAC1, MAX, PKP2, FEN1, PHYKPL, PRRC1, PDHA1, KANK2, ENG, SEC13, NFAT5, COG1, NXN, TBCK, LMAN2, FAP, GHITM, AARS2, BTK, BAZ1B, SEMA3B, SPRED1, NVL, CDKN1B, DCTPP1, DSP, HYOU1, ERCC1
